Paper: PMC12362233
Source: Rummagene, which extracts columns of genes from supplementary tables. Genes are given as human symbols even where the study used another organism, and not in the table's order.

Column: AGE-56-0-s002.xlsx-All_Genes-Gene
Genes (173): ACAP2, ADAM23, ADGB, ADORA2A, ALOX5AP, ANGPT1, ANK3, ANTXR2, APBB2, ARHGAP20, ARID5B, ARL4A, ASB5, ASIC2, ASMT, ASMTL, ATP13A3, ATP8A1, BCR, BMP2K, C12orf75, CABIN1, CACNB2, CAMKMT, CCDC40, CENPE, CHM, CHST11, CHUK, CLUL1, CMTM8, COL28A1, CPAP, CREB1, CREBL2, CRKL, CSF2RA, DACH2, DCAF7, DCUN1D5, DLG1, DNAH7, DNAJC1, DOCK10, DOCK2, DYNC2H1, DYTN, EBAG9, ELOC, ENOX1, EPM2A, ETV6, FAM171A1, FRY, G2E3, G3BP2, GABRE, GADL1, GLCCI1, GPM6A, GPR19, GREB1L, GRIA4, GRM1, GRXCR1, HECW2, ICA1, IMMP2L, INO80D, ITGA8, JAG1, JPH1, KANSL1, KCNA4, KCNB2, KCNIP1, KIF18A, KLF7, LIMCH1, LRP1B, LRP6, LRPPRC, LSG1, MALRD1, MANBA, MAP3K3, MDH1B, METTL15, MLLT10, MMP1, MMP11, MNAT1, N4BP2, NCBP2, NEBL, NRP2, NUAK1, NXPH1, NXPH2, NYAP2, OPA1, PAK5, PARD3B, PCDH7, PCNX4, PDGFD, PI4K2B, PLXDC2, POLR3B, PPARA, PPARGC1A, PPM1A, PPP2R3B, PRKCH, PRKD1, PSPC1, RAB32, RANBP17, RBFOX3, RBM47, RBPJ, RDH10, RFX4, RHOH, RNF17, ROCK1, RSU1, RTKN2, RTN1, SBSPON, SCIN, SDHAF3, SEPSECS, SHOX, SLC2A11, SLC39A10, SLC39A12, SLC41A2, SLIT3, SLX4IP, SNAP25, SORBS2, SOX5, STAM, STAU2, STIM2, STK17B, SYBU, TAC1, TANC2, TERF1, TGFBR2, THOC1, TLK2, TMEM26, TMEM70, TRAPPC10, TRHR, TRPA1, TTC38, TYMS, UBE2W, UMAD1, UPB1, USPL1, UTRN, VEGFC, WASHC4, WDR17, XXYLT1, ZMYM2, ZNF511, ZNRF3

Column: AGE-56-0-s001.xlsx-All_Genes-ITIH2
Genes (189): ABCD2, AMY2A, ANGEL1, ANGEL2, ANGPT1, ANKH, ANO3, APBB2, ARHGAP10, ARL4A, ASXL2, ASXL3, ATP8A1, B9D1, BABAM2, BAZ1A, BCAT1, BFSP1, BLMH, C1D, CACNA1H, CALHM6, CCDC178, CCDC25, CCDC34, CCN4, CCPG1, CDC50A, CERKL, CHM, CIPC, CLTC, COL12A1, CPD, CPNE8, CPSF4, CSMD3, CTNNA3, CWC22, DACH2, DCBLD1, DNAAF10, DNAAF11, DRG2, DTNA, DTNB, EBAG9, EDNRA, EFR3A, EGLN3, EIPR1, ELP3, EPN2, ERGIC2, EXTL3, FAM162B, FAM177A1, FBXO16, FOXP2, FYCO1, GALNT3, GRXCR1, HADHA, IGSF11, IMPG1, INTS9, ITGA4, ITPRID2, JMJD1C, KCNA4, KCNK2, KCNQ3, KCTD3, KIF18A, KIF21A, KIN, KLHL14, LARS2, LEMD3, LGR4, LIMCH1, LPP, LRRK2, LSAMP, MASP1, METTL15, MSRB3, MYO6, N4BP2, NCAM2, NCOA1, NCOR1, NDRG1, NECTIN3, NEDD4, NOL4, NPAS3, NPHP3, NSL1, NT5M, NTNG1, NUS1, OTOF, OTULINL, OXR1, PACC1, PBK, PCDH7, PCSK2, PCYT1A, PDXK, PHF12, PHLDB2, PIGF, PIGL, PKNOX1, PLEK, POMT2, PPM1E, PPP1CB, PPP1R1C, PRKCE, PRKD1, PRPSAP2, PRTG, PSMD1, PTPN14, RASSF3, RBFOX1, RBKS, RBM47, RECQL, REEP3, RFX7, RHOH, RPS7, RSPO2, RUBCN, RXYLT1, SCIN, SCN1A, SCN9A, SENP6, SH2D1A, SH3YL1, SLA, SLC35F1, SLC6A4, SMYD2, SOX5, SPECC1, SRGAP1, STAG2, SYBU, TAF3, TAOK1, TATDN3, TCF12, TENM1, THSD7A, TMBIM4, TMEM108, TMEM207, TMPRSS7, TNFRSF13B, TOM1L2, TP63, TRAPPC10, TRHR, TRIB3, TRIO, TRPV1, TRPV2, TTC21B, TTC29, TTC7A, ULK2, USH2A, USP51, VMP1, VWDE, WIF1, XIAP, XPOT, YPEL2, ZDHHC22, ZNF280D, ZNF804A, ZNF827

Column: AGE-56-0-s004.xlsx-All_Genes-LOC107054627
Genes (189): ABCA13, ABCB7, ABLIM1, ADAM23, ADAMTS17, ADGRG6, AFAP1L2, AIG1, ALS2, ANGPT1, ANKRD44, ARHGAP15, ARHGAP20, ARHGEF3, ARRDC4, ATP8A1, ATRNL1, ATRX, BACE2, BCR, BMPR1A, BMPR2, CABP1, CACNA2D1, CADM2, CAMTA1, CARF, CASK, CCDC40, CCDC60, CDH13, CEP135, CFAP90, CHAT, CHIC2, CLOCK, CMIP, CNGA2, COL14A1, COL21A1, COL22A1, CPAP, CRACD, CREB1, CTNNA3, DAAM2, DEPDC5, DLC1, DLG1, DNAH7, DSCAM, DST, DYTN, EBAG9, EGFR, ENPP2, ERC2, EXOC1, EZR, FAM117B, FAM135B, FAM91A1, FBXO32, GALNT9, GCN1, GLP1R, GRM3, GRXCR1, GTF3C3, HECW1, HECW2, HERC2, HIPK2, HIVEP2, IGF1, IL17RD, INO80D, INSC, KCNK16, KCNK5, KCNK9, KIF6, KIT, KLF7, KYNU, LCA5L, LIMCH1, LRFN2, LRIT1, LRIT2, LRP1B, LRRC28, MAGI2, MAGT1, MDH1B, MEF2A, MFSD1, MKRN1, MLF1, MMP16, MOCS1, MTRR, NEXMIF, NIPA2, NOL9, NOP58, NRG3, NSMCE2, OCA2, PAICS, PARG, PARP12, PCDH15, PCLO, PCP4, PEX3, PGAP1, PHTF2, PLAGL1, PLCG2, PLEKHM3, PLOD2, PLSCR1, PLSCR5, PPM1L, PRAG1, PRR14L, PSPC1, PTPRK, PXN, RAB35, RIMBP2, RIPK2, RLIM, RNF10, RNF17, RNF223, RSPH14, RSPO2, RSRC1, SAMD12, SCHIP1, SDAD1, SDF4, SEMA3E, SEMA5A, SEPTIN11, SERAC1, SF3B1, SFI1, SH3BGR, SHROOM3, SLC39A10, SLC45A1, SLC9A7, SNTB1, SNX9, SOX6, SPIC, SPPL3, SQLE, SRRM4, STK17A, STK17B, STX2, SUPT7L, SYBU, SYNJ2, SYNM, SYTL3, TAF2, TBXAS1, TECRL, THEMIS, TNFRSF11B, TNKS, TPK1, TRAPPC9, TRHR, TRIM24, TRMT9B, TULP4, ULK1, USP6NL, USP9X, ZDHHC14, ZDHHC15, ZMIZ1, ZMYM2
